Source: Rummagene, which extracts columns of genes from supplementary tables. Genes are given as human symbols even where the study used another organism, and not in the table's order.

Genes (41): ABL1, AKT1, APAF1, BAD, BAG1, BAG3, BAG4, BAK1, BAX, BCL10, BCL2, BCL2A1, BCL2L1, BCL2L10, BCL2L11, BCL2L2, BCLAF1, BFAR, BID, BIK, BIRC2, BIRC3, BIRC6, BNIP1, BNIP2, BNIP3, BNIP3L, BRAF, CARD6, CARD8, CASP1, CASP10, CASP14, CASP2, CASP3, CASP4, CASP5, CASP6, NAIP, NOD1, XIAP
Column: jcd-5-2012-001-ta2.xlsx-combined-Table_S3_PCR-Array_expression_data_re-analyzed_by_combining_all_experimental_results_for_each_gene
Caption: was ~3–6-fold overexpressed (data not shown). The results of individual transfections are presented as **Table S2**  individual arrays.xlsx

Genes (42): CASP7, CASP8, CASP9, CD27, CD40, CD40LG, CD70, CFLAR, CIDEA, CIDEB, CRADD, DAPK1, DFFA, FADD, FAS, FASLG, GADD45A, HRK, IGF1R, LTA, LTBR, MCL1, NOL3, PYCARD, RIPK2, TNF, TNFRSF10A, TNFRSF10B, TNFRSF11B, TNFRSF1A, TNFRSF21, TNFRSF25, TNFRSF9, TNFSF10, TNFSF8, TP53, TP53BP2, TP73, TRADD, TRAF2, TRAF3, TRAF4
Column: jcd-5-2012-001-ta2.xlsx-combined-Unnamed_11
Caption: was ~3–6-fold overexpressed (data not shown). The results of individual transfections are presented as **Table S2**  individual arrays.xlsx

Genes (83): ABL1, AKT1, APAF1, BAD, BAG1, BAG3, BAG4, BAK1, BAX, BCL10, BCL2, BCL2A1, BCL2L1, BCL2L10, BCL2L11, BCL2L2, BCLAF1, BFAR, BID, BIK, BIRC2, BIRC3, BIRC6, BNIP1, BNIP2, BNIP3, BNIP3L, BRAF, CARD6, CARD8, CASP1, CASP10, CASP14, CASP2, CASP3, CASP4, CASP5, CASP6, CASP7, CASP8, CASP9, CD27, CD40, CD40LG, CD70, CFLAR, CIDEA, CIDEB, CRADD, DAPK1, DFFA, FADD, FAS, FASLG, GADD45A, HRK, IGF1R, LTA, LTBR, MCL1, NAIP, NOD1, NOL3, PYCARD, RIPK2, TNF, TNFRSF10A, TNFRSF10B, TNFRSF11B, TNFRSF1A, TNFRSF21, TNFRSF25, TNFRSF9, TNFSF10, TNFSF8, TP53, TP53BP2, TP73, TRADD, TRAF2, TRAF3, TRAF4, XIAP
Column: jcd-5-2012-001-ta3.xlsx-individual_transfections-Unnamed_2
Caption: upregulation of TNFSF7 and TNFRSF9 was observed in the RBM10v1 overexpressors (Table 1 and **Table S3**)  grouped arrays.xlsx

Paper: PMC4583097
